Paper: PMC8688890
Gene lists read by software from the paper's tables and supplementary files (Rummagene). Names were converted to human gene symbols, whatever the organism studied; row order is not kept.

Column: main.nxml--Patient_ID; mmc2.docx-3-Patient_ID
Caption: included in the final data analysis. Clinical characteristics of these patients are shown in **Table 1**  Clinical characteristics of the ten patients in our studyD1D2D3D4D5D6D7D8D9D10
Genes (6): DIO3, DIO2, ACKR2, CENPX, UBA7, MAB21L3
